Paper: PMC10136914
Source: Rummagene, which extracts columns of genes from supplementary tables. Genes are given as human symbols even where the study used another organism, and not in the table's order.

Column: cimb-45-00210.nxml--Gene
Caption: experiments were repeated at least three times independently. The primer sequences are listed in **Table 2**  Primer sequences, predicted product size of genes, and accession number for RT-qPCRKDM5BPCNACASP3CASP9BAXBCL2CDK4Ccnd1Ccne33β-HSDSTARCYP11CYP17CYP19ESRESRβPGRFSHRACTB
Genes (14): KDM5B CYP17A1 CDK4 BCL2 STAR CASP3 ESR1 FSHR BAX PGR ACTB PCNA CYP19A1 CASP9
